Paper: PMC6543588 (part 3 of 3)
Source: Rummagene, which extracts columns of genes from supplementary tables. Genes are given as human symbols even where the study used another organism, and not in the table's order.

Column: 13148_2019_678_MOESM5_ESM.xlsx-TS4_5hmC-DhMPs-Unnamed_21
Caption: Of the 419,8**5**  Table S4. 5mC-DMPs, 5hmC-DhMPs and BS-DMPs (adjusted P-Value <0.05, cohort 2). (XLSX 1370 kb)
Genes (752): ABAT ABCA13 ABCA2 ABCB8 ABCC1 ABCC8 ABHD17A ABHD3 ABLIM2 ACHE ACOX3 ACSL3 ACSL6 ACSM5 ACSS1 ACTN2 ADAM32 ADAM8 ADAMTS10 ADAMTS13 ADAMTS17 ADAMTSL1 ADAP1 ADARB2 ADGRA1 ADGRA3 ADGRB2 ADGRL3 ADIPOQ ADIRF AEBP2 AFAP1 AFF1 AFF3 AGBL4 AGTRAP AHRR AKAP8L ALDH1A3 ALKAL2 ALKBH5 ALOX15 AMOTL2 AMPD3 ANKS1B ANKS3 ANXA13 AP1M2 AP2A2 AP3M2 APBA3 APOBEC3H ARAP1 ARFGEF3 ARHGAP24 ARHGDIA ARID3A ARID3B ARL11 ARL13B ARL15 ARL6IP6 ARL9 ARPC1B ASB8 ASPA ASPG ASPH ATN1 ATP2A3 ATP2B2 ATP6V1B1 ATP8A2 AXIN1 B3GNT9 B4GALNT2 BACC1 BAHCC1 BAIAP2L1 BCAT1 BCL2 BDKRB1 BLCAP BRD1 C12orf56 C1orf105 C1orf87 C4orf46 C8orf74 CABIN1 CACNA1C CADM2 CALN1 CAMTA1 CANT1 CAPN2 CARD9 CAST CBFA2T3 CCDC126 CCDC90B CCND2 CCNL1 CD109 CDK10 CDNF CDYL CELSR1 CELSR2 CENPN CERK CFAP184 CFAP74 CFB CFH CFLAR CHMP1A CHN2 CHRM5 CHST15 CHST9 CIAO1 CIDEA CLCNKA CLDN16 CLEC2D CLEC4G CLIC5 CLSTN1 CMIP CMKLR1 CMPK2 CNN2 CNPY1 CNTNAP2 COL11A2 COL15A1 COL18A1 COL6A3 CORO1C COX19 CREB3L2 CREB5 CREBBP CRLF1 CRMP1 CRYBB2 CSGALNACT1 CSMD2 CSPG5 CSPP1 CTRB1 CTTN CUX1 CYBA CYFIP1 CYLD CYP2E1 DAAM1 DAGLA DAPP1 DAZAP1 DBH DBNL DCC DDR1 DDX43 DENND1A DENND3 DHX30 DIP2C DLC1 DLK1 DLL1 DMRTA2 DNAH10 DNAH17 DNAH2 DNMT1 DOCK1 DPH1 DPP6 DPYD DRD4 DSCAML1 DTNA DUSP19 DUSP22 DUSP3 DYDC2 DYNC2I1 EBF1 EBF2 EEPD1 EHBP1L1 EHD2 EHD4 EIF1B EIF4H ELANE ELF2 EML1 ENTREP2 EPB41L5 EPB42 EPHA4 EPHB3 EPOP EXOC4 F10 F2 FAM174B FAM234A FAT1 FAT3 FBLN7 FBXL18 FBXO42 FBXW8 FCGBP FGF17 FGFR3 FIP1L1 FKBP11 FKBP3 FLRT2 FLT1 FLT4 FMN1 FNBP1L FNDC3A FOXF1 FOXK1 FOXP1 FRMD1 FSD1L GAK GALNT9 GANAB GAPDH GARIN1B GARIN5B GAS1 GAS7 GASK1B GCOM1 GGA2 GGA3 GIMAP7 GJC1 GLI3 GLO1 GLYATL3 GNA12 GNG11 GOLGA3 GOLGA7B GPALPP1 GPATCH8 GPR160 GPR61 GRAMD2B GRAMD4 GRM8 GRWD1 GSTM2 GUCY2D GXYLT1 GZF1 HDAC4 HGS HIPK1 HMCN1 HMGXB3 HNF1B HOXB8 HPS5 HSPG2 HTR3E ICA1L IDH3A IFT140 IGF2R IGSF10 IL17D IL4R IL7 IMPG2 ING5 INPP4A INPP5A IQCE IQCJ ISL1 ITGA8 ITGAE ITGB4 ITIH1 ITPR2 ITPR3 ITSN1 JAK1 JPH3 KALRN KCNA2 KCNJ16 KCNK3 KCNK6 KCNMA1 KCNQ1 KCNS3 KCNT1 KIAA1143 KIAA1217 KIF1A KIF25 KIF26B KLF11 KLHL26 KLK10 KLK11 KLK14 KLK7 KMT5C KRABD3 KRT25 LAMA3 LAMB3 LAPTM5 LARP4B LAX1 LCLAT1 LHPP LHX8 LILRA2 LMF1 LMTK1 LOXHD1 LPAR5 LRIG1 LRP1 LRP5 LRPAP1 LRRC32 LRRK1 LTBP4 LY6G6D MACROD1 MAD1L1 MAN2C1 MAP3K20 MAPRE3 MARK3 MAZ MBD3 MCEMP1 MCF2L MCF2L2 MCHR2 MCM3AP MEGF6 MFHAS1 MGMT MGRN1 MITD1 MLPH MMP21 MORC1 MORN1 MOV10 MRGPRF MRPL11 MRPL54 MRPS28 MSH5 MSLN MSX1 MT3 MTBP MTG2 MTMR14 MTUS2 MUC2 MUC4 MUC6 MYBL2 MYH7B MYH8 MYO10 MYO16 MYO1F MYOM3 MYT1L N4BP2L1 N4BP3 NAA15 NANP NCCRP1 NCLN NCOA2 NCOA5 NDFIP1 NDST4 NDUFA12 NEIL1 NEK4 NELL2 NF1 NFE2 NGFR NHEJ1 NHLH1 NIBAN3 NKX6-2 NLRX1 NMS NOS1AP NOX4 NPFFR2 NPTX1 NPTX2 NR2F2 NR3C1 NRROS NRXN3 NT5E NTN5 NWD1 NXN ODAD1 OLA1 OR12D3 OXCT1 OXTR P2RX5 PABPC3 PAK4 PALLD PANK4 PAQR8 PARD3 PARD6A PATJ PAX2 PAX7 PAX8 PAX9 PC PCDHA7 PCDHGA4 PCIF1 PCK2 PCNX3 PDE4D PDE6B PDLIM3 PDZK1 PEAR1 PEX14 PEX26 PFDN6 PGGHG PHF14 PHLDB1 PHTF1 PIGG PIGV PIP5K1C PLAGL1 PLCB3 PLD6 PLPPR3 PLXNA4 PLXNB2 POLG PON3 POTEA POU5F1 PPP1R14A PPP1R14C PPP1R9B PPP2CB PPP2R5C PRDM15 PRDM16 PRDM6 PRF1 PRG3 PRKAG2 PRKCZ PRKD2 PROM1 PRR13 PRRC1 PRSS16 PSD3 PSMD7 PSORS1C1 PSTPIP1 PTBP2 PTDSS2 PTPN12 PTPN22 PTPN4 PTPRD PTPRE PTPRK PTPRN2 PXDN PYGM RAB11FIP3 RAB20 RADIL RALGDS RAN RASGEF1A RASGEF1C RASL10B RASL11B RBM23 RBM26 RBM33 RBMS1 RECQL5 RELB REXO1 RFTN2 RFX2 RGL3 RGS11 RGS12 RGS6 RHBDF1 RHOT2 RIC8A RNF103 RNF167 RNF175 RNF208 RNFT2 ROBO1 RPH3AL RPS6KA2 RPTOR RRM2 RUSC2 RUSF1 RYR1 RYR2 S100A13 SACK1A SACK1B SACK1E SACK1H SAMD11 SASH1 SBF1 SBNO2 SCFD2 SDHAF3 SDK1 SEC14L1 SEC24D SECTM1 SELENOO SEMA4B SERAC1 SERPINF1 SGK1 SH2D2A SHANK2 SHANK3 SHC2 SIGIRR SIGLEC12 SIM2 SKIC2 SLAMF7 SLC12A7 SLC13A3 SLC16A9 SLC17A4 SLC1A3 SLC22A12 SLC22A7 SLC25A21 SLC41A3 SLC46A2 SLC6A1 SLC8A1 SLC8A2 SLC9A1 SLC9A3 SLC9A9 SMAD3 SMOC2 SMPD3 SMYD3 SNCAIP SNPH SNRNP48 SNRPN SNTG2 SORCS2 SOX17 SPA17 SPAG5 SPATA24 SPNS2 SPOCK1 SPOP SPRED2 SPTBN2 SRL STAG1 STK32C STON2 SULT2B1 SV2A SV2C SVOP SYNE1 SYNJ2 SYNJ2BP SYT8 TACR2 TAP2 TBC1D14 TBC1D16 TBC1D4 TBC1D9 TBC1D9B TBCD TBCK TBX1 TBXAS1 TCIRG1 TDP1 TDRKH TDRP TEAD4 TECR TECRL TEKTL1 TERT TEX261 TF TFAP2A TFAP4 TFDP1 TFR2 TGIF1 THAP4 THBS3 THOP1 THRA THUMPD2 TLR9 TMEM100 TMEM132C TMEM132E TMEM184A TMEM229B TMEM8B TMPRSS4 TNIK TNKS TNN TNR TNS4 TNXB TOP1MT TOX2 TP53TG5 TP73 TPCN1 TPD52L2 TPO TPST2 TRAF4 TRAM2 TRAPPC9 TRIM10 TRIM15 TRIM27 TRIM6-TRIM34 TRIML1 TSC2 TSNARE1 TSPAN4 TSPAN9 TTC14 TTC27 TTC39A TTLL10 TUB TXNDC12 TXNRD1 UBE2I UBE2Q1 UBTD2 UCK1 UMODL1 UNC45A UNKL UROC1 USP24 USP28 USP31 USP4 USP49 UTRN VARS1 VCAM1 VCAN VN1R2 VSTM2L WARS2 WDFY4 WFS1 WHR1 WT1 YJEFN3 ZBTB42 ZC3H3 ZC3HC1 ZCCHC24 ZCCHC8 ZDHHC12 ZDHHC23 ZFAND1 ZFP36 ZGLP1 ZMYND15 ZNF100 ZNF121 ZNF217 ZNF280B ZNF280D ZNF311 ZNF343 ZNF536 ZNF551 ZNF586 ZNF688 ZNF707 ZNF709 ZNF714 ZNF83 ZNF845 ZNHIT6 ZXDC

Column: 13148_2019_678_MOESM5_ESM.xlsx-TS4_5hmC-DhMPs-Unnamed_25
Caption: Of the 419,8**5**  Table S4. 5mC-DMPs, 5hmC-DhMPs and BS-DMPs (adjusted P-Value <0.05, cohort 2). (XLSX 1370 kb)
Genes (31): ACD AIMP1 CSNK1G2 CXCL16 DISC1 DMRTC2 DTWD1 EXD1 GTF2H5 KIF15 KIF18A MRPL13 MRPL30 NOL11 NRM PCDHA12 PCDHGA6 REXO1 RPS8 RPUSD1 SIAE SLC25A11 SLF1 SNAI3 SPON2 TADA2B TIGD6 TMEM127 TMEM204 WDR46 ZBTB4

Column: 13148_2019_678_MOESM5_ESM.xlsx-TS4_BS-DMPs-Unnamed_13
Caption: Of the 419,8**5**  Table S4. 5mC-DMPs, 5hmC-DhMPs and BS-DMPs (adjusted P-Value <0.05, cohort 2). (XLSX 1370 kb)
Genes (533): AATF ABCA4 ABCC8 ABHD6 ACTG1 ACTR6 ADGRA1 ADIPOR2 ADORA2A AGPAT5 AHRR AIRE AKAP8L AKR1B15 AMOTL1 AMZ1 ANKFY1 ANKRD11 ANKRD34B ANO2 ANTKMT AOAH AP4E1 APC2 ARHGAP20 ARL4C ARNT2 ARSJ ART4 AS3MT ASAP1 ATG16L2 ATP8B3 AVPR1A AXIN2 B4GALNT4 BAHCC1 BATF3 BDH2 BLOC1S6 BPIFB6 BRF1 BRF2 BTNL9 C10orf90 C1GALT1 C1orf21 C1orf87 C6orf163 CA13 CACHD1 CACNA2D1 CAMK1 CAMKV CAMTA1 CARMIL2 CATSPER1 CCDC13 CCDC149 CCDC28A CCDC73 CCDC88C CCR7 CD1B CDH13 CEBPG CENPF CEP192 CEP72 CFTR CHD1L CHI3L1 CHL1 CHMP6 CHST13 CHST15 CIMAP3 CIT CLDN16 CLTC CLU CLYBL CMTM6 CNIH2 CNKSR3 CNPY1 COG1 COL4A2 CPSF3 CRADD CREB3L2 CRIM1 CSGALNACT2 CSNK1A1L CSPG5 CTNNBL1 CTSZ CTTNBP2NL CUX2 CUZD1 CWC22 CYB5R4 CYFIP1 CYP26C1 CYP2R1 CYRIB DAAM2 DAB1 DCDC2 DCUN1D2 DDX6 DECR1 DENND4B DENND5A DHODH DIAPH3 DIP2C DIPK1B DLG5 DMRTA2 DNAH2 DNAH6 DOCK1 DOCK2 DOK2 DOP1A DRD1 DSPP DUS2 DUSP29 E2F3 EBF3 ECT2L EFCAB12 EFCAB5 EFEMP2 EFHD1 EFNA5 ELK3 ENTPD7 ENTREP2 EP400 EPG5 EPHA4 ERO1B ESPNL ESR1 ETV2 F10 F2 FAM117A FAM174C FAM194C FAM219A FAM32A FAM78B FARP2 FARSA FAT1 FBXL14 FBXL7 FBXO33 FBXW10 FLRT2 FMN1 FOXI2 FOXK2 FOXP1 FRMD4A FSD1 FYCO1 GABRA4 GABRB1 GABRG3 GAK GALNT7 GALNT9 GARIN3 GATA5 GATAD2A GCM2 GDA GGA2 GGNBP2 GJA3 GJA5 GJB2 GLIS1 GMDS GORASP2 GPR160 GPR45 GPR84 GREB1 GRID1 GRK7 H4C2 HACE1 HDAC2 HDAC4 HDDC2 HFE HGS HKDC1 HMGN4 HNRNPH1 HOXB3 HOXB4 HOXC8 HOXD13 HS3ST4 HSD17B4 HSPA1B HTR6 HYDIN ICOS IFFO2 IFIT1B IFT140 IL16 INTS8 IPO4 IRF4 JPH2 JUN KCNAB3 KCNG2 KCNN3 KCNS3 KCTD16 KDM6B KIAA0513 KIAA1217 KIF21A KIF26B KIF2C KIF5B KIFC1 KLF16 KLK4 KNDC1 KRT34 LARP1B LCOR LDLRAD3 LGI2 LHX4 LIN9 LIPE LLPH LMBR1 LMCD1 LMF1 LMTK2 LRCH3 LRP5 LRPAP1 LRRC31 LRRC37B LSAMP LTBP1 LYPD6 LYPD6B MAD2L1 MAP3K11 MAP7 MAP9 MARCHF6 MARCHF7 MC1R MCC MCTP1 MDC1 METRN MGAT3 MNT MORN1 MPHOSPH6 MRGPRD MRTFA MRTFB MSANTD3 MSTN MTCH1 MTDH MXD4 MXRA8 MYBL2 MYH15 MYO1F MYRIP MYT1L NAA15 NALCN NAV1 NAXD NBEA NCAM2 NDUFA10 NDUFC1 NEK10 NEK5 NEUROD4 NIBAN1 NIFK NOD1 NOLC1 NPHP4 NT5C NTAQ1 NTN1 NTNG2 NUDT17 NUDT18 NUP93 NXPH2 NYAP1 NYAP2 OCA2 OR10K2 OR51F1 OR52M1 OR5K2 OXCT1 PADI3 PANK4 PARD3 PCBP4 PCGF3 PCMT1 PDZRN3 PIAS1 PIK3C3 PITX3 PKNOX2 PLA2G12B PLA2G15 PLD6 PLEKHM3 PLEKHO1 PLXNC1 POU2AF1 PPP1R3E PPP2R3A PPTC7 PREX1 PRKCG PRMT8 PRRT1 PSKH1 PSTPIP1 PTPN14 PTPRE PTPRZ1 PVALB QTGAL RAB40B RABGEF1 RAD52 RADIL RANBP9 RAPGEFL1 RBM20 RBM4B RBP5 RBX1 RCAN2 RCVRN REEP2 RHOF RNF141 RNF150 RNF26 RNGTT ROBO1 ROCK1 RORA RPA2 RPP21 RRAGD RRP15 SACK1H SACM1L SACS SARM1 SBF2 SCTR SDK1 SEPHS1 SERGEF SERHL2 SF3B2 SGF29 SH2B2 SH2B3 SH3GLB1 SH3PXD2A SHANK2 SHE SIRPD SIX6 SKIC8 SLAIN1 SLC12A7 SLC17A2 SLC25A30 SLC2A5 SLC46A2 SLC6A18 SLC9A3 SLC9A8 SLIT1 SLITRK1 SLX4 SMCHD1 SND1 SNRPD1 SNRPE SNTB1 SNTG2 SNX19 SNX24 SNX27 SOAT1 SOHLH2 SPATA16 SPATA9 SPEF2 SPR SPRED3 SPRY1 SRBD1 SRSF12 SSB ST8SIA2 STAM STARD6 STAT5B STK17A STK17B STRA8 STX18 STXBP6 SUFU SUSD2 SYCP2 SYCP2L SYDE2 SYNJ2 SYT12 TAF11 TAF13 TBCD TCERG1L TDRP TENT4A TFAP2B THAP2 THOP1 TIMP2 TLR5 TM4SF20 TMEM109 TMEM17 TMPRSS11D TMPRSS6 TNKS2 TNN TNPO1 TNXB TOR4A TRANK1 TRIM22 TRIM26 TRIM58 TRIO TSNARE1 TTBK1 TTLL10 TUB TUBB2B TVP23A TWSG1 U2SURP UBE2G1 UBE2QL1 UBE2U UBR3 UBTF UGGT2 UGT2B15 USE1 USP12 USP48 VPS11 VPS26C VPS4A VWA5B2 WDTC1 WFDC1 WFIKKN2 WIPF2 WNK2 WNT5A WNT9B WWC2 YJEFN3 YPEL2 YWHAG ZBTB46 ZC3H11A ZCCHC14 ZDHHC20 ZDHHC5 ZFHX4 ZFPM2 ZNF121 ZNF202 ZNF283 ZNF319 ZNF469 ZNF492 ZNF567 ZNF665 ZNF780B ZNF793 ZNF813 ZNF83 ZNF831 ZNRF1 ZSCAN9 ZYG11B ZZZ3

Column: 13148_2019_678_MOESM5_ESM.xlsx-TS4_BS-DMPs-Unnamed_21
Caption: Of the 419,8**5**  Table S4. 5mC-DMPs, 5hmC-DhMPs and BS-DMPs (adjusted P-Value <0.05, cohort 2). (XLSX 1370 kb)
Genes (822): AATF ABCA4 ABCB1 ABCC8 ABCF1 ABHD6 ACCS ACOT8 ACTG1 ACTR6 ADAMTS13 ADAT2 ADGRA1 ADGRG5 ADIPOR2 ADORA2A ADPRHL1 AFAP1 AFDN AFF4 AGPAT5 AGTRAP AHRR AIRE AKAP8L AKR1B15 AKT1S1 ALDH18A1 ALG8 AMOTL1 AMZ1 ANKFY1 ANKRD11 ANKRD34B ANKS1B ANO2 ANTKMT AOAH AP2B1 AP4E1 APBB2 APC2 APLNR ARHGAP20 ARHGAP25 ARHGAP26 ARL4C ARNT2 ARPC5 ARRB2 ARSJ AS3MT ASAP1 ASB13 ASZ1 ATG10 ATG16L2 ATN1 ATP11A ATP2C1 ATP7B ATP8B3 ATRIP AUTS2 AVPR1A AXIN2 AZIN1 B4GALNT4 BAHCC1 BATF3 BBS9 BCAS3 BDH2 BICD1 BRCA1 BRD2 BRF1 BRF2 BTNL9 BTRC C10orf90 C12orf56 C15orf40 C1GALT1 C1orf21 C1orf87 C6orf163 CA13 CAB39L CABYR CACHD1 CACNA1H CACNA2D1 CADM3 CAMK1 CAMKV CAMTA1 CAPN2 CAPN9 CAPRIN1 CARMIL2 CASKIN2 CATSPER1 CATSPERT CBFA2T3 CCDC13 CCDC149 CCDC28A CCDC51 CCDC73 CCDC88C CCR7 CD151 CD320 CDH13 CDKAL1 CDKN1A CDNF CEBPG CENPF CEP192 CEP72 CFAP57 CFTR CHD1L CHI3L1 CHL1 CHMP6 CHST15 CIAO2B CIT CLDN16 CLEC4A CLK3 CLTC CLU CLYBL CMTM6 CNIH2 CNKSR3 CNPY1 COCH COG1 COG2 COL11A2 COL25A1 COL4A2 COL6A2 CORO1B CPEB2 CPPED1 CPSF3 CRADD CREB3L2 CRIM1 CRY1 CSGALNACT2 CSNK1A1 CSNK1A1L CSPG5 CTDSPL CTNNBL1 CTSZ CTTNBP2NL CUX2 CUZD1 CWC22 CYB5R4 CYFIP1 CYP2R1 CYRIB DAAM2 DAB1 DACT1 DBI DCDC2 DCUN1D2 DDAH1 DDR1 DDX42 DDX6 DECR1 DENND4B DENND5A DHCR7 DHDDS DHODH DHX30 DIAPH3 DIDO1 DIP2C DIPK1B DLG1 DLG5 DMRTA2 DMTF1 DNAH2 DNAH6 DNM3 DOCK1 DOCK2 DOP1A DPH6 DRC9 DRD1 DSC3 DSTYK DUS2 DUSP29 DUSP4 DYNLL1 E2F3 EBAG9 EBF3 ECT2L EDN1 EFCAB5 EFEMP2 EFHD1 EFNA5 EIF4EBP3 ELK3 ELL3 ENTPD7 ENTREP2 EP400 EPHA4 EPN2 ERBB4 ERO1B ESPNL ESR1 EVC2 F10 F2 FAAP20 FAM117A FAM174C FAM194C FAM32A FAM78B FARP2 FARSA FAT1 FBXL14 FBXL7 FBXO21 FBXO33 FBXO44 FBXW10 FGF1 FGFR4 FIP1L1 FLRT2 FLT4 FMN1 FOXK2 FOXP1 FRMD4A FSD1 FSD1L FYCO1 GABBR1 GABRA4 GABRA5 GABRB1 GABRG3 GAK GALNT7 GALNT9 GATAD2A GDA GFI1B GFM2 GGA2 GGNBP2 GIGYF2 GJA5 GLIS1 GLIS3 GMDS GORASP2 GPR160 GPR84 GREB1 GRID1 GRIN2A GRK7 GRM5 H4C5 HACE1 HDAC2 HDAC4 HDDC2 HEY1 HFE HGS HKDC1 HMGCS1 HMGN4 HNMT HNRNPH1 HOXC8 HS3ST4 HSD17B4 HSPA1B HYAL3 HYDIN IFFO2 IFT140 IFT81 IKZF5 IL16 IL27RA INTS8 IPO4 IQCE IRF4 ISLR2 ITGAV ITGB2 ITPK1 IWS1 JAG2 JPH2 JUN KANK1 KATNAL1 KCNA6 KCNAB1 KCNAB3 KCNMB2 KCNN3 KCNQ1 KCNQ4 KCNS3 KCTD13 KCTD16 KCTD18 KDM2B KDM6B KIAA0319 KIAA0513 KIAA1217 KIF11 KIF1B KIF21A KIF26B KIF2C KIF5B KIFC1 KLF16 KLHL5 KLK4 KLK7 KNDC1 KNOP1 LAMA2 LARP1 LARP1B LCOR LDB3 LDHAL6A LDHAL6B LDLRAD3 LEMD3 LGI2 LHX4 LIMA1 LIN9 LIPE LIPT1 LLPH LMBR1 LMCD1 LMF1 LMNA LMTK2 LONRF2 LRCH3 LRP5 LRP6 LRPAP1 LRRC17 LRRC31 LRRC36 LRRC37B LSAMP LTBP1 LYPD5 LYPD6 LYPD6B MAB21L1 MAD1L1 MAD2L1 MAP3K11 MAP3K4 MAP7 MAP9 MAPDA MAPK8IP3 MBP MC1R MCC MCF2L MCF2L2 MCTP1 MDC1 MED20 METRN MFAP3 MGAT3 MGAT5 MNT MOG MORN1 MOV10 MPHOSPH6 MPIG6B MRPL11 MRPS18B MRTFA MRTFB MSRB3 MSTN MTCH1 MTDH MTREX MX1 MXD4 MXRA8 MYBL2 MYCBP MYH14 MYH15 MYO18A MYO1F MYOCD MYRIP MYT1L NAA15 NACA NALCN NAP1L1 NAV1 NAXD NBEA NCALD NCAM2 NCOR2 NDRG3 NDUFA10 NDUFC1 NEDD9 NEFM NEIL2 NEK10 NEK5 NFATC2 NHERF2 NIBAN1 NIFK NKIRAS1 NKX2-5 NOD1 NOLC1 NPHP4 NR6A1 NRG1 NRXN1 NT5C NTAQ1 NTM NTN1 NTNG2 NUDT17 NUDT18 NUP62 NUP93 OCA2 OCIAD2 OSBPL6 OXCT1 PACRG PACS2 PADI3 PANK4 PARD3 PCBP4 PCCA PCDHB13 PCDHGA4 PCGF3 PCMT1 PDPN PDRG1 PDZRN3 PGAP6 PHF10 PHF14 PIAS1 PIK3C3 PITPNC1 PKNOX2 PLA2G15 PLAT PLD6 PLEKHM3 PLEKHO1 PLXNC1 PNPLA6 POLQ POLR3B POTEA POU2AF1 PPP1R3E PPP1R9A PPP2CB PPP2R2B PPP2R3A PPP3CA PPTC7 PRDM16 PREX1 PRKCG PRKCZ PROM1 PRR5 PRRT1 PSKH1 PSMC3IP PSORS1C1 PSTPIP1 PTGR2 PTK2 PTK2B PTPN12 PTPN14 PTPRE PTPRN2 PTPRS PTPRU PTPRZ1 PVALB PYCR1 QSOX1 QTGAL RAB40B RABEP2 RABGEF1 RAD52 RADIL RALYL RANBP9 RAP1GDS1 RAPGEFL1 RASSF8 RBM20 RBM28 RBM38 RBM4B RBPMS RBX1 RCAN2 RCVRN REC8 REEP2 REEP6 REG4 REPIN1 RETREG2 RFX2 RHOC RHOF RNASE4 RNF141 RNF150 RNF170 RNF180 RNF212 RNF26 RNF43 RNGTT ROBO1 ROCK1 ROR1 RORA RPA2 RPP14 RPP21 RPTOR RRAGD RRP15 RUNDC3B RUNX1 RUNX1T1 RWDD2A SAA2 SACK1H SACM1L SACS SARM1 SAV1 SBF2 SCFD1 SCMH1 SCN5A SCTR SDK1 SEC14L1 SEPHS1 SERGEF SERHL2 SETD3 SF3B2 SGF29 SH2B2 SH2B3 SH3BP2 SH3GLB1 SH3PXD2A SHANK2 SHE SHLD1 SIRAL2 SKIC8 SLAIN1 SLC12A7 SLC17A2 SLC22A4 SLC25A30 SLC25A45 SLC2A11 SLC2A5 SLC46A2 SLC6A18 SLC9A3 SLC9A8 SLIT1 SLITRK1 SMARCD3 SMCHD1 SND1 SNRPD1 SNRPE SNTB1 SNTG2 SNX19 SNX24 SNX27 SOAT1 SOHLH2 SPART SPATA9 SPEF2 SPOP SPR SPRED2 SPRED3 SPRY1 SRBD1 SREBF1 SRP9 SRRM2 SSB SSBP3 ST8SIA2 STAG3 STAM STAT5B STIM2 STK17A STK17B STMN1 STOX1 STRA8 STX18 STXBP5 STXBP6 SUFU SULT2B1 SUSD2 SYCP2 SYCP2L SYDE2 SYNE2 SYNJ2 SYNRG SYT12 TADA2A TAF11 TAF13 TANK TBC1D15 TBCD TBXA2R TC2N TCAF2 TCERG1L TDRKH TDRP TERT TFRC TGFBRAP1 THAP2 THAP5 THOP1 THRB TIMP2 TLR5 TM4SF20 TMEM109 TMEM17 TMEM183A TMEM229A TMEM51 TMPRSS11D TMPRSS2 TMPRSS6 TNFRSF19 TNFRSF21 TNKS2 TNN TNPO1 TNXB TOLLIP TOP1 TP63 TPO TRANK1 TRIM10 TRIM2 TRIM22 TRIM24 TRIM26 TRIM3 TRIM50 TRIM58 TRIM69 TRIM9 TRIO TRMU TRPC7 TSLIG3B TSNARE1 TSPAN4 TSPAN9 TTBK1 TTC39C TTLL10 TUB TUBB2B TWSG1 TXNDC12 UBE2G1 UBE2G2 UBE2QL1 UBE2U UBR3 UBTF UGGT2 UGT1A10 UPK3B USE1 USO1 USP12 USP21 USP48 VDAC3 VPS11 VPS13D VPS26C VPS4A VWA5B2 WASHC5 WDTC1 WFDC1 WFIKKN2 WIPF2 WIPI2 WNK2 WNT5A WNT9B WWC2 YAP1 YJEFN3 YPEL2 YWHAG ZBTB46 ZC3H11A ZCCHC14 ZDHHC20 ZDHHC5 ZDHHC7 ZFHX4 ZFPM2 ZNF121 ZNF202 ZNF266 ZNF274 ZNF276 ZNF283 ZNF319 ZNF469 ZNF492 ZNF502 ZNF567 ZNF577 ZNF655 ZNF665 ZNF707 ZNF780B ZNF793 ZNF813 ZNF83 ZNF831 ZNHIT2 ZNRF1 ZSWIM7 ZXDC ZYG11B ZZZ3

Column: 13148_2019_678_MOESM5_ESM.xlsx-TS4_BS-DMPs-Unnamed_25
Caption: Of the 419,8**5**  Table S4. 5mC-DMPs, 5hmC-DhMPs and BS-DMPs (adjusted P-Value <0.05, cohort 2). (XLSX 1370 kb)
Genes (42): ABCB1 ALG11 ANG B3GNT5 BTBD6 BTF3L4 BYSL CCDC47 CES2 CHAT CPE DHX29 EBNA1BP2 ERMARD FADS1 FAM89A FBXL13 FBXO2 FBXO8 FEN1 FKBP6 GPC2 GPR75 HSPA14 IL4I1 IQCK KCTD19 MRPL43 MYO1E NSMCE2 PCSK4 PEX3 PGM3 RGL1 RPN2 RPS8 RUNDC3B SNX5 TBC1D17 TSEN54 UGT1A7 ZSWIM3

Column: 13148_2019_Article_678.nxml--Gene_name
Caption: Of the 419,858 and 272,88**3**  Top 5mC-DMPs, 5hmC-DhMPs and BS-DMPs (adjusted P value < 0.05) associated with multiple sclerosis (cohort 2)FLT4PTPRN2INTS1–HTR7PUBE2IITGB4LILRA2SELOCFHZNF474PRKAG2BDKRB1SMAD3AGTRAPDMRTA2CACHD1LOC25845PACRGMCF2LKCNG2
Genes (18): AGTRAP BDKRB1 CACHD1 CFH DMRTA2 FLT4 INTS1 ITGB4 KCNG2 LILRA2 MCF2L PACRG PRKAG2 PTPRN2 SELENOO SMAD3 UBE2I ZNF474
